Source: Rummagene, which extracts columns of genes from supplementary tables. Genes are given as human symbols even where the study used another organism, and not in the table's order.

Genes (9): NF1, MEN1, FH, NF2, STK11, SMAD4, CYLD, PRKAR1A, SDHD
Column: v1.xml-Table_1-Gene

Paper: PMC6724550
